Source: Rummagene, which extracts columns of genes from supplementary tables. Genes are given as human symbols even where the study used another organism, and not in the table's order.

Genes (6): AKR1D1, AMACR, CELF5, CYP27A1, CYP46A1, GSG1L
Column: Table_1.docx-0-A
Caption: (Figure S4), SurvExpress (Figure S5), UALCAN (Figure S6), Linkedomics (Figure S7), cBioportal (Figure S8, **Table S1**)  Click here for additional data file

Genes (6): AKR1D1, AMACR, CH25H, CYP27A1, CYP46A1, GSG1L
Column: Table_1.docx-0-B
Caption: (Figure S4), SurvExpress (Figure S5), UALCAN (Figure S6), Linkedomics (Figure S7), cBioportal (Figure S8, **Table S1**)  Click here for additional data file

Paper: PMC7010853
